Source: Rummagene, which extracts columns of genes from supplementary tables. Genes are given as human symbols even where the study used another organism, and not in the table's order.

Genes (7): GAPDH, IFI44L, IFI6, IFITM10, IGSF6, IL1R1, JAK3
Column: vetsci-12-00748.nxml-Table_2-Gene

Paper: PMC12390551
